Paper: PMC7346726
Gene lists read by software from the paper's tables and supplementary files (Rummagene). Names were converted to human gene symbols, whatever the organism studied; row order is not kept.

Column: mbc-31-992-s002.xlsx-proteinGroups-Gene_names
Caption: Click here for additional data file
Genes (773): AARS1, AASDHPPT, ABCD3, ABCE1, ABCF1, ACAT1, ACIN1, ACLY, ACP1, ACTB, ACTG1, ACTN4, ACYP2, AHNAK, AIFM1, AIMP1, AIMP2, ALDH18A1, ALDH5A1, ALDOA, ALPK2, ALYREF, AMER1, AMOT, AMZ2, ANAPC1, ANAPC5, ANAPC7, ANP32E, AP2A2, AP3D1, APC, ARCN1, ARHGAP17, ARHGAP21, ARHGEF2, ARMC8, ASCC3, ASNS, ASPH, ATAD3A, ATAD3B, ATP5F1A, ATP5F1B, ATP5MF, ATP5MG, ATP5PB, ATP5PO, ATXN10, ATXN2, ATXN2L, AXIN1, AXIN2, BAIAP2, BAIAP2L1, BAZ2A, BCAP31, BCAS2, BOD1L1, BOLA2, BRI3BP, BUB3, BYSL, C17orf75, C1QBP, C8orf33, CACYBP, CAD, CALCOCO1, CANX, CAPRIN1, CAPZA1, CAPZB, CASK, CBS, CCAR1, CCDC124, CCDC137, CCNB1, CCNT1, CCT2, CCT3, CCT4, CCT5, CCT6A, CCT7, CCT8, CD2AP, CDC23, CDC27, CDC37, CDC42, CDC42BPA, CDC42BPB, CDC5L, CDK1, CDK2AP1, CDK9, CENPV, CEP170, CEP76, CFL1, CHD4, CHD9, CHTOP, CIRBP, CKAP2, CKAP4, CKAP5, CKB, CKMT1A, CLK3, CLTB, CLTC, CNBP, CNOT1, CNOT11, COPA, COPB1, CRKL, CS, CSDE1, CSE1L, CSNK2B, CTBP2, CTNNA1, CTNNB1, CTPS1, CTSA, CUL1, CUL3, CYFIP2, DAP3, DARS1, DAZAP1, DBT, DCD, DCTN1, DCUN1D5, DDX1, DDX17, DDX18, DDX21, DDX5, DDX6, DECR1, DENR, DHDDS, DHX15, DHX30, DHX40, DHX9, DLAT, DLD, DLG1, DLST, DMD, DNAJA1, DNAJB6, DNAJC10, DNM1L, DOCK7, DRG1, DSG1, DSP, DUT, DYNC1H1, DYNC1I2, DYNC1LI1, DYNLL1, DYNLT1, DZANK1, ECPAS, EDC4, EEA1, EEF1A2, EEF1B2, EEF1D, EEF1E1, EEF1G, EEF2, EFCAB5, EFTUD2, EIF1, EIF2AK2, EIF2B4, EIF2S1, EIF2S2, EIF3A, EIF3B, EIF3D, EIF3E, EIF3F, EIF3G, EIF3H, EIF3I, EIF3L, EIF3M, EIF4A3, EIF4B, EIF4G1, EIF4G2, EIF4H, EIF5B, ELAVL1, ELOB, ELOC, EMD, ENAH, ENO1, EPRS1, ERH, ESYT1, ESYT2, ETF1, EWSR1, EXOC1, EXOSC10, EXOSC2, EXOSC4, EXOSC6, FAF2, FAM120A, FARSA, FASN, FBXW11, FEN1, FHL1, FHL2, FHL3, FKBP15, FKBP3, FLNA, FLNC, FN1, FN3KRP, FNBP1, FUBP1, FUS, G3BP1, G3BP2, GANAB, GAPDH, GART, GBP6, GCN1, GDI2, GEMIN2, GEMIN4, GID8, GLB1, GNL3, GOLGA2, GOLIM4, GRB2, GRN, GRWD1, GSK3A, GSK3B, GSTM3, GTF2H3, GTF2I, GTF3C3, GTF3C5, H1-0, H1-10, H1-2, H4C1, HACD3, HADHA, HADHB, HAUS5, HAX1, HDAC1, HDAC2, HDLBP, HNRNPA0, HNRNPA2B1, HNRNPA3, HNRNPAB, HNRNPC, HNRNPD, HNRNPDL, HNRNPF, HNRNPH1, HNRNPH2, HNRNPH3, HNRNPK, HNRNPL, HNRNPM, HNRNPR, HNRNPU, HNRNPUL1, HP1BP3, HPRT1, HSBP1, HSD17B10, HSD17B4, HSDL2, HSP90AA1, HSP90AB1, HSP90B1, HSPA4, HSPA5, HSPA8, HSPA9, HSPD1, HSPE1, HSPH1, HTATSF1, IARS1, IARS2, IGF2BP1, IGF2BP3, IGF2R, ILF2, ILF3, IMPDH2, INTS10, INTS14, IPO7, IQGAP1, IRS4, ISG20L2, JUP, KARS1, KATNAL1, KCMF1, KCTD9, KDM1A, KEAP1, KHDRBS1, KHSRP, KIF11, KIF1B, KIF20B, KIF2A, KIF2C, KIF3A, KIF3C, KIF5B, KIF5C, KIFAP3, KIFC1, KPNA1, KPNA2, KPNB1, KPRP, KRI1, KTN1, LANCL1, LARP1, LARP4, LARP7, LARS1, LDHA, LDHB, LETM1, LMNA, LMNB1, LONP1, LPCAT1, LRCH2, LRPPRC, LRRC59, LRRFIP1, LUC7L2, LUC7L3, LYAR, MAEA, MAP1B, MAP3K7, MAP4, MAP7D2, MAPRE1, MAPRE3, MARCKS, MARK3, MAT2A, MATR3, MBD3, MCM3, MCM4, MCM5, MDH2, MDN1, MIF, MKLN1, MLXIP, MLXIPL, MOB4, MRPL10, MRPL12, MRPL39, MRPL44, MRPL46, MRPL47, MRPL49, MRPL9, MRPS2, MRPS22, MRPS23, MRPS26, MRPS27, MRPS31, MRPS34, MRPS35, MRPS5, MRPS7, MSH2, MSH6, MTDH, MTHFD1, MTHFD2, MYBBP1A, MYCBP2, MYH10, MYH9, MYL6, NAA50, NACA, NAP1L1, NAP1L4, NASP, NAT10, NCAPD2, NCAPD3, NCOA5, NFAT5, NFKB2, NGDN, NKRF, NLRC3, NOC3L, NONO, NOP2, NOP56, NOP58, NPM1, NSUN2, NUCLEOLIN, NUDC, NUDT21, NUP153, OLA1, OTUD6B, P4HB, PA2G4, PABPC1, PABPN1, PAICS, PARP1, PAWR, PCBP1, PCBP2, PCMT1, PDCD10, PDHA1, PDHB, PDHX, PDIA3, PDIA6, PELP1, PEX14, PFDN2, PFN2, PGAM5, PHB1, PHB2, PHF5A, PHF6, PHGDH, PKM, PLCG1, PLK1, PLS3, PML, PNO1, PNPT1, POLDIP3, POLR1E, POLR2H, POLRMT, PPA2, PPIA, PPIB, PPP1CC, PPP1R10, PPP1R12A, PPP2R5D, PPWD1, PRC1, PRDX1, PRDX2, PRDX3, PRKAR2A, PRKDC, PRMT5, PRPF19, PRPF39, PRPF40A, PRPF6, PRPF8, PRPS1, PSAP, PSMC2, PSMC4, PSMC5, PSMC6, PSMD1, PSMD2, PSMD4, PSMD6, PSME3, PSME3IP1, PTBP1, PTCD3, PTGES3, PTMA, PUF60, PYCR1, PYM1, RACK1, RAE1, RAN, RANBP9, RARS1, RBBP4, RBBP7, RBFA, RBM25, RBM33, RBM39, RCC2, RCCD1, RFC1, RFC2, RFC3, RFC4, RFC5, RMND5A, RNH1, RPA1, RPA2, RPA3, RPL10, RPL10A, RPL11, RPL12, RPL13, RPL13A, RPL14, RPL15, RPL17, RPL18, RPL18A, RPL19, RPL21, RPL22, RPL23, RPL23A, RPL24, RPL26, RPL27, RPL27A, RPL28, RPL29, RPL3, RPL30, RPL31, RPL32, RPL34, RPL35, RPL35A, RPL36, RPL37A, RPL38, RPL4, RPL5, RPL6, RPL7, RPL7A, RPL8, RPL9, RPLP1, RPLP2, RPN1, RPN2, RPS11, RPS12, RPS13, RPS14, RPS15, RPS15A, RPS16, RPS17, RPS18, RPS19, RPS2, RPS20, RPS21, RPS23, RPS24, RPS25, RPS27A, RPS28, RPS29, RPS3, RPS3A, RPS4X, RPS5, RPS6, RPS7, RPS8, RPS9, RPSA, RRBP1, RRP1B, RSL1D1, RTCB, RTRAF, RUVBL1, RUVBL2, SATL1, SDF4, SDHA, SEC24C, SEC61B, SENP3, SERBP1, SF3A1, SF3A2, SF3B1, SF3B2, SF3B3, SFPQ, SIDT1, SKIC8, SKP1, SLAIN1, SLC16A1, SLC25A11, SLC25A3, SLC25A5, SLC25A6, SLC3A2, SLC9A8, SMARCC1, SMC1A, SMC2, SMC3, SMC4, SMC6, SMCHD1, SMN1, SND1, SNRNP200, SNRPA, SNRPA1, SNRPB2, SNRPD1, SNRPD2, SNRPD3, SNRPE, SNRPF, SNW1, SNX16, SPCS2, SPECC1, SPTBN1, SRP14, SRP54, SRP68, SRP72, SRP9, SRPK1, SRRM2, SRRT, SRSF1, SRSF2, SRSF3, SRSF4, SRSF6, SRSF7, SRSF9, SSB, SSBP1, STAU1, STMN1, STOML2, STRAP, STRN4, SYNCRIP, TAB1, TAB2, TAF15, TAF5, TANC1, TARDBP, TARS1, TARS2, TBC1D10B, TBCB, TBK1, TBKBP1, TCOF1, TCP1, THOC2, THUMPD1, TIMM50, TMEM109, TMPO, TNPO1, TOP1, TP53, TPI1, TPR, TRAPPC6B, TRIM21, TRIM25, TRIM28, TRIM59, TRMT10C, TSPAN10, TSR1, TTF2, TUBA1C, TUBB, TUBB2A, TUBB2B, TUBB4A, TUBB4B, TUBB8, TUFM, TXLNA, U2SURP, UACA, UBA1, UBAP2L, UBE2L3, UGDH, USP39, USP7, VAPA, VARS1, VCP, VIM, VNN2, WDR11, WDR18, WDR26, WDR62, XRCC5, XRCC6, XRN2, YARS1, YBX1, YBX3, YLPM1, YPEL5, YWHAB, YWHAE, YWHAG, YWHAH, YWHAQ, YWHAZ, ZC3H11A, ZC3H15, ZMYND8, ZNF207, ZNF48, ZNF592, ZYX

Column: mbc-31-992.nxml--Protein
Caption: E3 ligase (known destruction complex proteins and components of E3 ligases are summarized in **Table 1**)  Proteins identified using affinity-purification MSAPCCTNNB1CTNNA1JUPAMER1AXIN1GSK3BAXIN2CSNK1D/ETRIM21TRIM28FBXW11SKP1CUL1MYCBP2CUL3CDC27
Genes (16): AMER1, APC, AXIN1, AXIN2, CDC27, CTNNA1, CTNNB1, CUL1, CUL3, FBXW11, GSK3B, JUP, MYCBP2, SKP1, TRIM21, TRIM28
